Gene lists read by software from the paper's tables and supplementary files (Rummagene). Names were converted to human gene symbols, whatever the organism studied; row order is not kept.

Genes (15): ANXA10 PSCA UGT3A1 UPK1B SST TM4SF20 SPAG11B DPPA2 MUC17 MUC5AC DEFA5 REG4 TRIM48 TFF2 ONECUT3
Column: 41065_2025_476_MOESM6_ESM.xlsx-Sheet1-Supplementary_Material_3_Top_10_upregulated_and_10_downregulated_KLF4-related_DEGs; 41065_2025_476_MOESM6_ESM.xlsx-Sheet1-Unnamed_1

Paper: PMC12175355
